Paper: PMC9912572 (part 4 of 4)
Gene lists read by software from the paper's tables and supplementary files (Rummagene). Names were converted to human gene symbols, whatever the organism studied; row order is not kept.

Column: 12885_2022_10491_MOESM3_ESM.xlsx-READ-id
Caption: low expression subgroups, respectively. Differential expression analysis was performed using the “limma” R package [**2**]  Additional file 3: Supplementary Table 2. The DEGs in each cancer type
Genes (2201): AASS, ABAT, ABCA5, ABCB4, ABCD2, ABCG1, ABHD1, ABHD16A, ABHD17A, ABI3, ABL2, ABT1, ACACB, ACAD10, ACAD11, ACAP1, ACKR1, ACO1, ACOT4, ACOT7, ACOX1, ACP5, ACTL8, ACVR2A, ACVR2B, ADA, ADA2, ADAM15, ADAMDEC1, ADAMTSL2, ADAP2, ADGRA3, ADGRE1, ADGRE2, ADGRE3, ADGRG1, ADGRG3, ADGRG5, ADISSP, ADNP2, ADO, ADORA2A, ADPGK, ADSL, AEN, AFDN, AFF1, AFTPH, AGAP2, AGTRAP, AHNAK, AIF1, AIM2, AIMP2, AKAP11, AKAP6, AKAP9, AKIRIN2, AKNA, AKNAD1, ALOX5, ALOX5AP, ALYREF, AMACR, AMMECR1L, AMPD1, ANAPC13, ANAPC4, ANK1, ANK3, ANKH, ANKHD1, ANKK1, ANKRD17, ANKRD46, ANO4, ANO6, ANTXR2, ANXA9, AP1AR, AP2A1, AP5S1, APBA3, APBB1IP, APH1A, APLF, APOBEC3A, APOBEC3D, APOBEC3G, APOBEC3H, APOE, APOL1, APOL2, APOL3, APOL4, APOL6, APP, AQP7, AQP9, ARB2A, ARFGEF1, ARFGEF2, ARHGAP15, ARHGAP18, ARHGAP25, ARHGAP30, ARHGAP9, ARHGDIB, ARHGEF12, ARHGEF19, ARHGEF35, ARHGEF38, ARHGEF6, ARHGEF7, ARL4A, ARMC6, ARMCX3, ARRDC5, ARSD, ASB13, ASB2, ASF1B, ASIC3, ASPHD2, ASRGL1, ASS1, ATF7, ATG2B, ATIC, ATP1A1, ATP6V0A4, ATP6V0D2, ATP6V1C1, ATP9A, ATRX, ATXN3, ATXN7L1, ATXN7L3B, AURKB, B2M, B9D1, BAIAP2L1, BAIAP3, BAK1, BARD1, BATF2, BATF3, BAZ2B, BBS9, BCL2A1, BCL2L12, BCL3, BCLAF3, BCO1, BCO2, BCOR, BDH2, BECN1, BFSP2, BHLHE22, BICRAL, BID, BIRC3, BLK, BLTP1, BMAL2, BMP7, BMPR2, BOD1, BOD1L1, BPTF, BRAF, BRAP, BRD7, BRI3BP, BRWD1, BSPRY, BST2, BTBD8, BTK, BTN3A1, BTN3A2, BTN3A3, BUB3, C10orf95, C11orf52, C11orf87, C14orf119, C14orf93, C15orf61, C16orf54, C19orf25, C19orf38, C19orf47, C1QA, C1QB, C1QBP, C1QC, C1orf116, C1orf74, C2CD4A, C2CD4B, C3AR1, C5AR1, C5AR2, C9orf40, CA4, CAB39L, CABYR, CACHD1, CACNA1D, CACNB4, CALHM6, CAMK2D, CAMSAP2, CAPS, CAPS2, CARD16, CARD19, CARD9, CARF, CASD1, CASK, CASP1, CASP10, CASP5, CASS4, CBFA2T2, CBR1, CBR3, CBX5, CCDC157, CCDC159, CCDC183, CCDC47, CCDC9B, CCL11, CCL13, CCL18, CCL19, CCL2, CCL22, CCL23, CCL3, CCL3L1, CCL4, CCL4L2, CCL5, CCL8, CCN4, CCNA2, CCNB1, CCNB2, CCNI2, CCNQ, CCR1, CCR10, CCR2, CCR3, CCR4, CCR5, CCR7, CCR8, CCSER1, CCSER2, CD101, CD14, CD163, CD163L1, CD180, CD19, CD1B, CD1D, CD2, CD200R1, CD209, CD22, CD226, CD244, CD247, CD27, CD274, CD28, CD300A, CD300C, CD300LF, CD33, CD37, CD38, CD3D, CD3E, CD3G, CD4, CD40, CD40LG, CD48, CD52, CD53, CD6, CD69, CD7, CD70, CD74, CD79A, CD79B, CD80, CD84, CD86, CD8A, CD96, CDC16, CDC20, CDC25B, CDC42BPA, CDC42EP1, CDC45, CDC6, CDCA3, CDCA4, CDCA5, CDCA8, CDH1, CDH12, CDH17, CDK11A, CDK19, CDK4, CDK6, CDKL1, CDNF, CDON, CDT1, CEACAM3, CEACAM4, CEBPD, CEBPE, CEL, CENPA, CENPL, CENPM, CENPO, CEP112, CEP126, CEP250, CEP290, CEP63, CEP68, CES1, CFAP119, CFAP157, CFAP61, CFD, CFDP1, CFP, CGAS, CGN, CGNL1, CHAC1, CHAC2, CHAF1B, CHCHD2, CHCHD7, CHD2, CHD4, CHD6, CHD7, CHI3L2, CHMP2A, CHMP4B, CHRNA7, CHST2, CHST5, CHTF8, CIAPIN1, CIBAR2, CIITA, CILK1, CILP2, CIMAP1B, CIRBP, CIRSR, CITED2, CKS1B, CKS2, CLASP1, CLDN7, CLEC10A, CLEC12A, CLEC18C, CLEC4A, CLEC4D, CLEC4E, CLEC6A, CLEC7A, CLEC9A, CLK1, CLPP, CLSTN1, CLSTN2, CLTRN, CLU, CLVS1, CLYBL, CMKLR1, CMPK2, CMTM2, CMYA5, CNGA1, CNOT2, CNOT6L, CNOT9, COBLL1, COL23A1, COL9A3, COLGALT1, COMTD1, COPE, COPS3, COQ4, CORO1A, CORO2B, COTL1, COX19, COX6C, COX8A, CPA3, CPEB2, CPEB3, CPNE5, CPVL, CR1, CR2, CRB3, CREB3, CRPPA, CRTAM, CSDE1, CSF1, CSF1R, CSF2, CSF2RA, CSF2RB, CSF3, CSF3R, CSNK1G2, CSNK2A2, CST7, CTAGE9, CTDSPL, CTLA4, CTNNBL1, CTSC, CTSG, CTSW, CTU2, CUL1, CUL3, CUL4A, CUL4B, CXCL1, CXCL10, CXCL11, CXCL13, CXCL16, CXCL2, CXCL3, CXCL6, CXCL8, CXCL9, CXCR1, CXCR2, CXCR5, CXCR6, CXXC4, CYB561A3, CYB561D2, CYB5R2, CYBB, CYP3A4, CYP3A7, CYRIA, CYSLTR1, CYSLTR2, CYTH4, CYTIP, DAAM1, DAPK2, DAPP1, DAXX, DBF4B, DCANP1, DCBLD1, DCTN3, DCTPP1, DCUN1D5, DCX, DDAH1, DDHD2, DDIT3, DDT, DDTL, DDX27, DDX28, DDX39A, DDX42, DDX6, DDX60, DEFB4A, DENND11, DERL3, DESI1, DHFR, DHFR2, DHX16, DIRAS2, DLL1, DMAC1, DNAAF1, DNAH12, DNAI4, DNAJB2, DNAJC13, DNAJC14, DNAJC2, DNAJC3, DNAJC6, DNASE1, DNASE1L3, DNASE2, DNMBP, DNMT1, DNPEP, DOCK2, DOCK8, DOCK9, DOK2, DOK3, DOK7, DOLK, DOLPP1, DOP1A, DPEP2, DPEP3, DPH2, DPH7, DPY19L4, DPYSL2, DR1, DRD2, DSP, DST, DSTYK, DTNA, DTYMK, DUS3L, DUSP1, DUSP16, DUSP19, DUSP2, DUSP23, DUSP7, DUT, DYNC1I2, DYNC1LI2, DYNC2I2, DYNLT3, DYNLT4, DYRK1A, DZIP3, E2F4, EBAG9, EBI3, ECE2, EEF2K, EEPD1, EGFL6, EHBP1, EHD1, EHD4, EIF3H, EIF3K, EIF4A3, EIF4EBP2, EIF4G3, EIF5A, EIF5AL1, EIF5B, EIPR1, ELF5, ELK1, EMC2, EMC6, EMC8, EMC9, EMILIN2, EML5, EML6, ENPP1, ENTR1, ENTREP3, EOMES, EPB41L1, EPC2, EPCAM, EPSTI1, ERBB3, ERCC5, ERICH5, ESRP1, ESYT2, ETAA1, ETV7, EVI2A, EVI2B, EVPL, EXOC4, EXOSC3, EYS, F10, F3, F8A1, FADD, FAM117B, FAM124A, FAM13A, FAM162B, FAM168B, FAM186B, FAM20A, FAM20B, FAM234A, FAM3C, FAM78A, FANCE, FANCG, FARP1, FARS2, FAS, FASLG, FAXDC2, FBXO11, FBXO22, FBXO24, FBXO6, FBXW9, FCAR, FCER1G, FCGR1A, FCGR2A, FCGR2B, FCGR2C, FCGR3A, FCGR3B, FCMR, FCN1, FCRL1, FCRL2, FCRL3, FCRL5, FCRL6, FCRLA, FERMT3, FFAR2, FFAR3, FFAR4, FGD2, FGFR2, FGFR3, FGL2, FGR, FHIT, FIRRM, FLAD1, FLCN, FLI1, FLT3LG, FMNL1, FMO1, FMO4, FNBP1L, FNDC3B, FOLR2, FOXN3, FOXO3, FOXO3B, FOXO4, FOXP3, FOXRED1, FPGS, FPR1, FPR2, FPR3, FREM2, FRMD3, FRMPD1, FSTL4, FTSJ1, FUNDC1, FUZ, FXN, FXR1, FYB1, GABARAPL1, GAL, GALNT4, GAPDHS, GARIN2, GAS2, GAS2L1, GATA1, GATAD1, GATC, GBA1, GBE1, GBP1, GBP4, GBP5, GCNT3, GCOM1, GCSH, GDPD5, GEMIN4, GEMIN7, GET3, GFI1, GGT7, GIGYF2, GIMAP1, GIMAP5, GIMAP6, GIMAP7, GINS1, GJD3, GLG1, GLIPR2, GLMP, GMFG, GMNN, GMPPB, GNB3, GNGT2, GNLY, GNRHR, GOLGA4, GOLGB1, GOLT1A, GON7, GPAT4, GPBP1, GPN3, GPR141, GPR15, GPR155, GPR156, GPR171, GPR174, GPR179, GPR18, GPR183, GPR25, GPR34, GPR65, GPR68, GPR84, GPRASP1, GRAP2, GRHPR, GRIP1, GRIP2, GRK6, GRP, GSDMB, GSDMC, GSDMD, GSE1, GSK3B, GTF2F2, GTF2H4, GTF2I, GTF2IRD2, GTF2IRD2B, GTPBP8, GTSE1, GUK1, GXYLT1, GZMA, GZMB, GZMH, GZMK, GZMM, H1-0, H2AC14, H2AC25, H2AX, H2AZ1, H3C8, H6PD, HABP4, HAPLN3, HASPIN, HAUS5, HAUS7, HAVCR2, HBA1, HBA2, HBB, HCAR2, HCAR3, HCK, HCLS1, HCST, HDAC11, HDAC3, HDC, HDHD2, HDHD5, HECA, HELZ, HFE, HHAT, HIBCH, HIRIP3, HK3, HLA-A, HLA-B, HLA-C, HLA-DMA, HLA-DMB, HLA-DOA, HLA-DOB, HLA-DPA1, HLA-DPB1, HLA-DQA1, HLA-DQA2, HLA-DQB1, HLA-DQB2, HLA-DRA, HLA-DRB1, HLA-DRB5, HLA-E, HLA-F, HLA-G, HLF, HMGA1, HMOX1, HNRNPF, HNRNPH3, HNRNPUL2, HOOK1, HOOK3, HOXB13, HPS1, HPS6, HRH2, HRH4, HROB, HS3ST3B1, HSD3B7, HSP90AA1, HSPA14, HSPA8, HSPH1, HVCN1, HYAL3, ICA1, ICAM1, ICAM3, ICOS, IDO1, IFI16, IFI27, IFI27L1, IFI30, IFI35, IFI44, IFI44L, IFI6, IFIT1, IFIT2, IFIT3, IFIT5, IFITM1, IFITM3, IFNAR1, IFNG, IFNGR1, IFNLR1, IFRD2, IFT20, IFT38, IFTAP, IGDCC4, IGF1R, IGF2BP2, IGFLR1, IGIP, IGSF10, IGSF6, IKZF1, IL10, IL10RA, IL12RB1, IL12RB2, IL15, IL15RA, IL16, IL18BP, IL18RAP, IL1B, IL1R2, IL1RN, IL21R, IL24, IL27RA, IL2RA, IL2RB, IL40, IL4I1, IL6, IL7, IL7R, IL9R, IMMP2L, INHBB, INO80D, INSC, INSIG2, INSR, INTS5, IPO8, IPPK, IRAG2, IRAK1, IRAK1BP1, IRF1, IRF2BP2, IRF4, IRF7, IRF8, IRF9, ISG15, ISG20, ISL2, ISM2, ITGA2B, ITGA4, ITGAE, ITGAL, ITGAX, ITGB2, ITGB7, ITGB8, ITK, ITLN1, ITM2A, ITPRIPL1, IWS1, IYD, JADE1, JAK2, JAK3, JAKMIP1, JAML, JCHAIN, JMJD1C, JMJD4, JMY, JRKL, JSRP1, JUNB, KANSL1L, KANSL3, KAT6A, KAT8, KATNB1, KBTBD2, KCNA3, KCNAB1, KCNG2, KCNH2, KCNH8, KCNIP3, KCNJ10, KCNJ9, KCNK13, KCNMB3, KCNN3, KCNV2, KDM3A, KDM5A, KDM7A, KIAA0232, KIAA0319L, KIAA1217, KIDINS220, KIF13B, KIF18B, KIF24, KIF26A, KIF3B, KIFAP3, KIFC1, KIR2DL3, KIR2DL4, KIR3DL2, KLF1, KLF12, KLF2, KLF3, KLF4, KLHDC1, KLHDC7B, KLHL18, KLHL24, KLHL6, KLRB1, KLRC1, KLRD1, KLRK1, KMT2A, KMT2C, KMT2E, KMT5B, KPNA2, KRABD5, KRIT1, KRT1, KRT23, KTI12, KTN1, KYNU, L3MBTL3, LACC1, LAG3, LAIR1, LAIR2, LAMP3, LAMTOR1, LAMTOR3, LAP3, LAPTM5, LAX1, LCA5, LCP1, LCP2, LDHAL6B, LGALS12, LGALS3, LGALS9, LGALSL, LGMN, LGR5, LILRA1, LILRA2, LILRA3, LILRA4, LILRA5, LILRA6, LILRB1, LILRB2, LILRB3, LILRB4, LILRB5, LIMD2, LLGL1, LMF2, LMO7, LMOD3, LNX1, LNX2, LOC391322, LPP, LRBA, LRFN4, LRP1, LRP10, LRP2BP, LRP6, LRR1, LRRC2, LRRC23, LRRC25, LRRC59, LRRFIP1, LRWD1, LSM10, LSM2, LSMEM1, LSP1, LST1, LTA, LTB, LUC7L2, LY86, LY9, LYL1, LYPD5, LYSMD2, MAB21L3, MACC1, MACF1, MACO1, MACROD2, MAD2L1BP, MADD, MAGI1, MAL, MAML3, MAOB, MAP1LC3C, MAP3K8, MAP4K1, MAP6, MAP6D1, MAPKAPK3, MARF1, MBD5, MBNL2, MCF2L, MCM10, MCM2, MCM5, MCOLN1, MCUB, MED13, MED13L, MED19, MED27, MEF2B, MEFV, MEI1, MEOX1, MESP1, MESP2, METTL18, MFNG, MFSD6, MGA, MGAT1, MGAT4A, MICB, MID1IP1, MIF, MIF4GD, MKLN1, MKRN1, MLH3, MLX, MMP1, MMP12, MMP23B, MMP24, MMP25, MMP3, MNDA, MOB1B, MOB3B, MOCOS, MORC2, MPEG1, MPHOSPH10, MPHOSPH8, MPPED2, MPV17L2, MRC1, MRFAP1L1, MROH7, MRPL11, MRPL2, MRPL38, MRPL4, MRPL43, MRPL49, MRPL55, MRPS12, MRPS18A, MRPS2, MRPS26, MRPS30, MS4A1, MS4A4A, MS4A6A, MS4A7, MSI1, MSR1, MST1, MTCH1, MTCL2, MTFP1, MTIF3, MTSS1, MTX3, MUC2, MUC20, MUC4, MUS81, MX1, MXI1, MYCN, MYD88, MYEOV, MYH7B, MYO10, MYO19, MYO1F, MYO1G, N4BP2L2, NAA10, NAALAD2, NAALADL2, NACA, NACA2, NACC2, NALCN, NANOS1, NANS, NAXD, NBR1, NCBP2, NCF1, NCF2, NCF4, NCK2, NCKAP1L, NCMAP, NCOA3, NCR1, NCR3, NDRG1, NDUFA11, NDUFA5, NDUFA9, NDUFB6, NDUFS7, NDUFS8, NEBL, NECAP2, NEDD4L, NEK9, NEMF, NEU3, NFAM1, NFAT5, NFATC3, NFIA, NFKBIA, NFKBID, NFKBIZ, NINJ1, NIPAL3, NIPBL, NKD1, NKG7, NLGN4Y, NLRC3, NLRC5, NLRP7, NME1, NME9, NOAZFP, NOL4L, NOS2, NPB, NPM3, NPR3, NPSR1, NPTXR, NR1D2, NR4A3, NRDE2, NRROS, NRXN3, NSMCE1, NSRP1, NTRK1, NTSR1, NUDT22, NUDT5, NUDT8, NUDT9, NUMA1, NUP188, NUP62, NUP85, NUTM2A, NUTM2F, NXT1, NYNRIN, OAS1, OAS2, OAS3, OASL, OAZ1, OBI1, OBSL1, ODAD4, ODR4, OFD1, OGA, OGG1, OIP5, ORAI1, ORC1, OS9, OSBPL2, OSGIN2, OSM, OTUB1, OTUD7B, P2RY10, P2RY13, P2RY14, P2RY6, P2RY8, PAK2, PAK6, PALM3, PAN3, PARD6B, PARN, PARP12, PARP14, PARP9, PARVG, PATJ, PATL2, PBX1, PBXIP1, PCDH11X, PCGF3, PCMTD1, PCMTD2, PCNA, PCP2, PCYOX1, PDCD1, PDCD1LG2, PDCD2, PDCD2L, PDCD4, PDE11A, PDE4B, PDE6G, PDK4, PDPN, PDS5B, PDZD4, PEAK3, PELI2, PEX39, PF4, PF4V1, PFDN4, PFKP, PFN1, PGA4, PGAM1, PGAM4, PGAM5, PGLYRP1, PGP, PGPEP1, PGRMC2, PHB2, PHC3, PHF14, PHF19, PHF20, PHF20L1, PHF3, PHF5A, PHIP, PHKB, PHLDB3, PIF1, PIGO, PIGR, PIGS, PIGX, PIK3AP1, PIK3CB, PIK3CD, PIK3CG, PIK3R5, PIK3R6, PILRA, PIM2, PIMREG, PIN1, PIN4, PITPNM1, PITX1, PJVK, PKHD1, PKHD1L1, PKMYT1, PKP2, PLA2G2A, PLA2G2D, PLA2G7, PLAAT2, PLAAT4, PLAC8, PLAG1, PLAU, PLCB2, PLD3, PLD4, PLEC, PLEK, PLEKHA5, PLEKHA6, PLEKHB1, PLEKHF1, PLEKHS1, PLGLB2, PLIN3, PLK1, PLSCR1, PLXNB3, PLXNC1, PMEPA1, PML, PMS2, PNN, PNOC, PNP, PNPLA8, POC1A, POLA2, POLD1, POLDIP2, POLE2, POLE3, POLR1C, POLR1H, POLR2G, POLR3GL, POMC, POU2AF1, POU2F1, PPARGC1A, PPBP, PPIG, PPIL1, PPL, PPP1R16B, PPP1R1C, PPP1R3B, PPP2R3A, PPP2R5D, PPP3CA, PPP4R3A, PPP6R3, PRAC2, PRADC1, PRC1, PRDM1, PRDM4, PRDM8, PRDX2, PRDX4, PRELID1, PRF1, PRKAR2B, PRKCA, PRKCB, PRKN, PRMT1, PRMT5, PROC, PROK2, PRPF19, PRPF4, PRPF40B, PRPS1L1, PRR16, PRR7, PRRC2C, PSAT1, PSCA, PSD2, PSMA5, PSMA6, PSMB10, PSMB4, PSMB8, PSMB9, PSMD3, PSMD8, PSMD9, PSME1, PSME2, PSMG4, PSRC1, PSTPIP1, PTAFR, PTCRA, PTGDR, PTGDS, PTGES2, PTGR2, PTGS2, PTK2, PTK7, PTPN12, PTPN22, PTPN7, PTPRC, PTPRCAP, PTPRN2, PTRH1, PTRHD1, PUM1, PUM2, PURB, PUSL1, PVRIG, PWWP3B, PYHIN1, QPCTL, RAB11FIP2, RAB13, RAB21, RAB22A, RAB32, RAB33A, RAB35, RAB3D, RAB3GAP1, RAB3IP, RAB40B, RAB42, RAB43, RAB5A, RAB5B, RAB5C, RAB7A, RABEP2, RABEPK, RAC2, RACGAP1, RAD1, RAD50, RAD51, RADX, RAET1E, RALGAPB, RAN, RAPGEF2, RASAL3, RASGRP1, RASGRP4, RASL11A, RASSF6, RB1CC1, RBAK, RBBP6, RBCK1, RBM14, RBM19, RBM20, RBM26, RBM39, RBM6, RBPJ, RC3H1, RCC1, RCE1, RCSD1, RDH10, REC8, REEP1, REEP4, RELB, RELT, RETREG3, RFC5, RGL4, RGN, RGPD1, RGS1, RGS14, RGS18, RHBDD3, RHEBL1, RHEX, RHOG, RHOH, RHOU, RIDA, RIGI, RIPOR3, RITA1, RLIM, RMND5A, RNASE6, RNASEH2A, RNASEL, RNF103, RNF126, RNF128, RNF146, RNF166, RNF170, RNF19B, RNF213, RNF222, RNF31, RNF32, RNF41, RNF6, RNH1, ROBO3, ROPN1B, ROPN1L, RP9, RPL10, RPL11, RPL18A, RPL22, RPL7, RPP25L, RPP38, RPS10, RPS20, RPS6, RPS6KA4, RPS6KA6, RPS6KB2, RPSA2, RPUSD2, RRM2B, RRN3, RRP15, RS1, RSAD2, RSF1, RSRC2, RTCB, RTN4R, RTP4, RUSC1, RYBP, S100A12, S100A8, S100A9, S100B, S1PR4, SAC3D1, SACK1D, SAFB2, SAMD12, SAMD9L, SAMHD1, SAMSN1, SASH3, SATB1, SATL1, SBF2, SBNO2, SCAPER, SCARB2, SCARF1, SCD5, SCIMP, SCLY, SCN9A, SCO2, SDAD1, SDC4, SDCBP, SDHAF1, SDS, SEC13, SEC14L4, SEC61G, SEC62, SEC63, SECISBP2L, SECTM1, SEL1L3, SELL, SELPLG, SEMA3C, SEMA5A, SENP3, SEPSECS, SERINC1, SERPINA4, SERPINB9, SERTAD2, SESN3, SETD2, SEZ6L2, SF3B5, SGK2, SGTA, SH2B3, SH2D1A, SH2D3C, SH3BGR, SH3BGRL2, SH3BP4, SH3D19, SHANK2, SHFL, SHISAL2A, SIGLEC1, SIGLEC10, SIGLEC11, SIGLEC12, SIGLEC14, SIGLEC5, SIGLEC6, SIGLEC7, SIGLEC8, SIGLEC9, SIGMAR1, SIRPB2, SIRPG, SIVA1, SKIC8, SLA, SLA2, SLAMF1, SLAMF7, SLAMF8, SLC12A6, SLC15A3, SLC24A1, SLC25A11, SLC25A22, SLC25A39, SLC25A46, SLC25A5, SLC26A2, SLC28A2, SLC2A5, SLC2A6, SLC31A1, SLC31A2, SLC35A4, SLC37A2, SLC37A3, SLC38A1, SLC38A11, SLC38A4, SLC38A5, SLC39A10, SLC39A3, SLC45A2, SLC51A, SLC6A9, SLC7A7, SLC9A7, SLC9C1, SLCO2B1, SLTM, SMAD3, SMAP2, SMG7, SMIM12, SMTNL1, SMURF1, SNAI3, SNAP47, SNRNP40, SNRPB, SNRPC, SNTB1, SNX11, SNX20, SNX25, SOCS1, SOCS3, SON, SORBS2, SORL1, SOS2, SOWAHD, SOX18, SOX30, SOX4, SOX6, SP140, SPC24, SPDYA, SPG7, SPI1, SPN, SPOCK2, SPRED3, SPTBN5, SQOR, SREK1, SRGN, SRSF2, SRSF5, SRSF7, SRSF8, SSTR2, SSTR3, ST8SIA4, STAB1, STAP1, STARD13, STARD8, STAT1, STAT4, STAU1, STAU2, STBD1, STIL, STIMATE, STING1, STK39, STOML2, STON2, STX10, STX11, SUCNR1, SUCO, SUGT1, SUN1, SURF4, SUV39H1, SYF2, SYNGR2, SYT7, TACC1, TACC2, TAF15, TAF6L, TAGAP, TAGLN2, TAP1, TAP2, TAPBP, TAPBPL, TAPT1, TARDBP, TARP, TARS3, TASL, TBC1D10A, TBC1D10C, TBC1D2, TBC1D4, TBC1D5, TBCC, TBL1XR1, TBP, TBX21, TCAF2, TCEAL4, TCF19, TCIRG1, TCL1A, TCN1, TDO2, TDRD3, TDRD7, TEAD1, TEC, TEDC2, TERF1, TERF2IP, TESPA1, TEX101, TFCP2, TFEC, TGFA, TGM2, TGOLN2, THADA, THAP11, THAP4, THAP9, THEMIS, THEMIS2, THOP1, THRB, TIFA, TIFAB, TIGIT, TIMM29, TIMM44, TIMM50, TIPE2, TK1, TKT, TLCD3A, TLK1, TLR1, TLR10, TLR8, TMC7, TMC8, TMCC1, TMED6, TMEM109, TMEM131, TMEM138, TMEM150C, TMEM165, TMEM181, TMEM183A, TMEM192, TMEM200A, TMEM216, TMEM218, TMEM223, TMEM231, TMEM232, TMEM242, TMEM26, TMEM273, TMEM63C, TMEM65, TMEM87B, TMIGD2, TMOD4, TMPRSS13, TMPRSS5, TNF, TNFAIP1, TNFAIP2, TNFRSF13C, TNFRSF14, TNFRSF17, TNFRSF18, TNFRSF1B, TNFRSF4, TNFRSF6B, TNFRSF8, TNFRSF9, TNFSF13B, TNFSF14, TNIK, TNIP3, TNNC2, TNNI3, TNRC6A, TOGARAM2, TOMM22, TOP1MT, TOP2B, TOR2A, TOR3A, TOR4A, TPGS1, TPGS2, TPH1, TPSAB1, TPSB2, TPSD1, TRAF3IP3, TRAF5, TRAIP, TRAK1, TRAT1, TREH, TREM2, TREX1, TRIM14, TRIM21, TRIM22, TRIM24, TRIM26, TRIM27, TRIM40, TRIM47, TRIM74, TRIP11, TRMT9B, TROAP, TRPV2, TSGA10, TSHZ1, TSPAN11, TSPAN17, TSPAN4, TSPO, TSPYL2, TSR2, TSSK1B, TTC21A, TTC24, TTC3, TTC5, TTC9, TTC9C, TTLL2, TTLL6, TTPAL, TUBA1B, TUBA1C, TUBB, TUBB4B, TUBG1, TUG1, TULP4, TUT7, TXNDC5, TYMP, TYMS, TYROBP, TYW1, U2SURP, UACA, UBA7, UBAC1, UBASH3A, UBD, UBE2H, UBE2L6, UBE2S, UBE2T, UBE4A, UBE4B, UBL3, UBL4A, UBN2, UBR3, UBR5, UBTF, UCP2, UFD1, UFL1, UGGT1, UHRF1, UNC13D, UNC93B1, UPF2, UPF3A, UQCRB, USF3, USP18, USP34, USP37, USP40, USP47, USP7, USP9X, USPL1, UTP3, UTP4, VAMP5, VAV1, VCPIP1, VGLL4, VMA22, VMO1, VN1R1, VNN2, VOPP1, VPREB3, VPS13D, VPS37C, VPS41, VPS54, VSIG10, VSIG4, VSIR, VSTM1, VWA8, WARS1, WAS, WASHC3, WASL, WBP4, WDFY3, WDFY4, WDR18, WDR33, WDR35, WDR62, WDR73, WDR76, WDR86, WFDC10B, WIF1, WLS, WNK1, WNT2, WNT8B, WRAP53, WWP1, XAF1, XCL2, XIAP, XRCC3, XYLT1, YIF1A, YIF1B, YLPM1, YPEL1, YTHDC1, YTHDF3, ZAP70, ZBED11, ZBED2, ZBP1, ZBTB10, ZBTB32, ZBTB5, ZC3H11A, ZC3H12D, ZC3H13, ZC3H6, ZC3H7A, ZC3H8, ZC3HAV1L, ZCCHC14, ZCWPW1, ZCWPW2, ZDHHC12, ZDHHC17, ZFHX3, ZFP28, ZFP62, ZIC5, ZKSCAN1, ZKSCAN2, ZKSCAN5, ZMAT1, ZMAT4, ZMYM2, ZMYND15, ZMYND19, ZMYND8, ZNF10, ZNF112, ZNF12, ZNF141, ZNF146, ZNF18, ZNF182, ZNF19, ZNF197, ZNF207, ZNF212, ZNF224, ZNF23, ZNF233, ZNF250, ZNF263, ZNF268, ZNF277, ZNF284, ZNF292, ZNF3, ZNF33A, ZNF34, ZNF37A, ZNF394, ZNF404, ZNF429, ZNF445, ZNF467, ZNF471, ZNF483, ZNF490, ZNF514, ZNF517, ZNF547, ZNF548, ZNF584, ZNF605, ZNF608, ZNF629, ZNF638, ZNF652, ZNF677, ZNF683, ZNF696, ZNF697, ZNF7, ZNF704, ZNF711, ZNF713, ZNF721, ZNF737, ZNF766, ZNF771, ZNF780A, ZNF805, ZNF808, ZNF831, ZNF84, ZNF846, ZNF862, ZNF91, ZNRD2, ZRANB1, ZRSR2, ZSCAN20, ZSCAN21, ZSCAN29, ZSCAN5B

Column: 12885_2022_10491_MOESM3_ESM.xlsx-UCS-id
Caption: low expression subgroups, respectively. Differential expression analysis was performed using the “limma” R package [**2**]  Additional file 3: Supplementary Table 2. The DEGs in each cancer type
Genes (253): ABAT, ACAP1, ACP5, ACVR2B, AIFM2, AIM2, ALLC, APOBEC3G, APOL1, APOL2, APOL3, APOL6, ARHGAP45, ARPC1B, ARPC5, ATP6V0E1, ATP8B3, B2M, BATF, BTN3A1, BTN3A2, BTN3A3, C1R, CARD16, CASP7, CCDC150, CCDC8, CCL18, CCL5, CD2, CD274, CD38, CD3D, CD70, CELF5, CHI3L2, CHST10, CIMAP1B, CLASP1, CLEC2B, CMPK2, CNBD2, COQ2, CORO1A, CRTAM, CSAG3, CST7, CTSW, CXCL13, CXCR3, CXCR6, DDX25, DDX60, DDX60L, DHRSX, DHX35, DLGAP4, DTX3L, DUSP26, EDEM1, ELF4, EMC3, ETV7, FAM168B, FAM171A2, FARP1, FASTKD2, FBXO39, FFAR4, FOXJ3, GADD45B, GBP1, GCH1, GCNA, GNA15, GPATCH1, GTF2IRD1, GZMA, GZMB, HELZ2, HERC6, HEXB, HFE, HIF3A, HLA-A, HLA-B, HLA-C, HLA-E, HLA-F, HLA-G, HOXA2, HSPB6, ICOS, IFI16, IFI27, IFI35, IFI44, IFI44L, IFI6, IFIH1, IFIT1, IFIT2, IFIT3, IFIT5, IFITM1, IFITM3, IFNB1, IFT52, IGF2, IL15, IL1R2, IL2RA, IL2RB, IPO5, IRF1, IRF7, IRF9, ISG15, ISG20, JADE2, JRK, KCNK6, KCNMB3, KLRK1, LCP1, LGALS9, LMAN2, LRRC26, LRRC8E, MAPRE1, MATK, MBD2, MCUB, MDM4, MED12, MED7, METRN, MICB, MIPOL1, MLKL, MLPH, MMP12, MSANTD2, MT2A, MTF2, MTNAP1, MX1, MYD88, MYO1G, NAT1, NKAIN4, NKG7, NLRC5, NMI, NOG, NT5E, NUDT18, OAS1, OAS2, OAS3, OASL, OSTF1, PARP10, PARP12, PARP14, PARP9, PATL2, PHF11, PIGR, PIP4K2B, PLAAT4, PLCXD1, PLSCR1, PPP3CC, PPP5C, PRF1, PRRG4, PRXL2C, PSMB8, PSMB9, PSME2, PSTPIP2, PTGS2, PTPRT, RAB27A, RAC2, RASGEF1A, RBM39, RHOV, RIGI, RMC1, RPRD1B, RSAD2, RTP4, SAMD9, SAMD9L, SGCG, SHFL, SHISA2, SHROOM1, SIT1, SLC15A3, SLC7A9, SLIT1, SOX11, SP100, SP110, SP140, SPATA25, SPEG, SQSTM1, SRSF6, STAT1, STOM, TAP1, TAP2, TARBP1, TBKBP1, TCF7, TDRD7, TIGIT, TNFAIP8, TNFRSF10A, TNFRSF18, TNIP3, TRIM14, TRIM21, TRIM22, TRIM45, TRIM71, TTLL4, TYMP, UBA7, UBE2A, UBE2L6, ULBP2, UNC93B1, USP18, WASF3, XAF1, ZBP1, ZC3HAV1, ZIC5, ZNF256, ZNF335, ZNF471, ZNF473, ZNF565, ZNF582, ZNF667, ZNF8, ZNHIT6, ZSCAN18
